Paper: PMC9751626
Source: Rummagene, which extracts columns of genes from supplementary tables. Genes are given as human symbols even where the study used another organism, and not in the table's order.

Column: fgene-13-1014836.nxml--Entry_name
Caption: (Figures 2A,B). Only one peptide (GHFTEEDKATI) was significantly altered in the abovementioned three comparisons (**Table 1**)  DEPs both in the comparison of mild PE/control and severe PE/controlIF4BRS11HBATAGL2NPMALBUHBG1ANXA1VISTAHNRPDEF1A1CAV1CRYABRL13VIMEK2C8
Genes (11): RGS11 KRT8 NPM1 HBG1 EEF1A1 SCN2A CRYAB CAV1 VSIR ANXA1 HNRNPD
